Source: Rummagene, which extracts columns of genes from supplementary tables. Genes are given as human symbols even where the study used another organism, and not in the table's order.

Genes (21): ARSG ASCC2 BBOF1 BBS2 CNTNAP4 DCC DIAPH3 EPB41L3 GM2A IFNAR1 LAMA3 LANCL2 LYN MYO18A NAV2 NTN4 PRKCE SDK1 SPIRE2 THSD7B ZNF423
Column: v1.xml-Table_2-Functional_annotation

Genes (17): HPCAL1 IFNGR2 IL1R1 IL1R2 IL36R MAP4K4 MPZL1 MRPS6 POU2F1 RCAN1 RCSD1 SGIP1 SLC5A3 SMIM11 SMIM34 THSD7B TMEM50B
Column: ab-260295-Supplementary-18.pdf-2-LOC132658299

Genes (20): ALDH6A1 ASNS BBOF1 COQ6 DCSTAMP DPYS ENTPD5 FAM161B FRMD6 LIN52 MIDEAS PRKCE PTGR2 RIMS2 RRM2 SRBD1 TAC1 TMX1 VSX2 ZNF410
Column: ab-260295-Supplementary-18.pdf-3-ODC1

Genes (13): EGFR GADL1 LANCL2 MIF MMP11 NAV2 PIK3C3 SLC2A11 SMARCB1 SUSD2 VOPP1 VPREB3 ZNF70
Column: ab-260295-Supplementary-18.pdf-5-LOC121816885

Genes (20): ALOX5AP AMDHD1 ATOSB B3GLCT CCDC38 HAL HMGB1 HSPH1 LTA4H LURAP1L NEUROD4 NFIA NTN4 PIGO RUSC2 SNRPF STOML2 TESPA1 TYRP1 UNC13B
Column: ab-260295-Supplementary-18.pdf-6-LOC114115115

Genes (13): COMMD4 COX5A CRYBA1 FAM219B MEDAG MYO18A NUFIP2 PIPOX SEZ6 TAOK1 TEX26 USPL1 ZNF423
Column: ab-260295-Supplementary-18.pdf-7-LOC105616258

Genes (18): ADAMTS4 APOA2 ARHGAP30 B4GALT3 CFAP126 DEDD DLGAP1 EPB41L3 FCER1G KLHDC9 MAN2C1 MPI NEIL1 PPCDC RPP25 SCAMP5 SIN3A ZBTB14
Column: ab-260295-Supplementary-18.pdf-8-LOC105603152

Genes (21): ACRV1 CAPZA1 CD2 CDH12 CHEK1 EI24 FEZ1 IGSF3 MOV10 MT3 MT4 NUDT21 OGFOD1 PKNOX2 PPM1J PTGFRN RHOC SLC16A1 SLC6A2 STT3A TAFA3
Column: ab-260295-Supplementary-18.pdf-11-MT1B

Genes (14): ANKRD29 CUL1 EZH2 KLF12 LAMA3 LEMD1 NUAK2 PDIA4 TMCC2 ZNF212 ZNF282 ZNF398 ZNF783 ZNF786
Column: ab-260295-Supplementary-18.pdf-13-KLHDC8A

Genes (23): ANXA6 ASCC2 ATM ATXN7L1 CABP7 CCDC69 CDH8 CDHR3 CDK10 CHMP1A CPNE7 DBNDD1 DCC DEF8 DPEP1 DRC4 EXPH5 FANCA FAT2 FGF12 GM2A SDK1 TTC39C
Column: ab-260295-Supplementary-18.pdf-14-LOC132658467

Genes (26): LYN MC1R MOS MTMR3 NF2 NIPSNAP1 NLRP14 PLAG1 POGLUT3 RBMXL2 RPL13 RPS20 SELENOK SLC36A1 SLC36A2 SLC36A3 SPATA2L SPG7 SPIRE2 SYPL1 SYT9 TCF25 TGS1 THOC5 TMEM68 TNIP1
Column: ab-260295-Supplementary-18.pdf-16-LOC121820187

Paper: PMC13662935
